Paper: PMC9226158
Gene lists read by software from the paper's tables and supplementary files (Rummagene). Names were converted to human gene symbols, whatever the organism studied; row order is not kept.

Column: 41467_2022_31188_MOESM4_ESM.xlsx-Supplementary_Data1-Unnamed_9; 41467_2022_31188_MOESM4_ESM.xlsx-Supplementary_Data_2-Unnamed_9
Caption: five clinical risk factors (0.588, sd = 0.007) (see Fig. 5 and Supplementary Data **15**)  Supplementary Data
Genes (20): ADAMTS16 ADAMTS5 ADAMTSL1 CHRDL2 CRISPLD2 DUSP16 EFEMP1 EPHA5 FAT4 GREM1 HOXD13 IMPDH1 KLF13 LOXL1 SALL1 SEC61A1 TBX5 VCL WNT4 WT1

Column: 41467_2022_31188_MOESM4_ESM.xlsx-Supplementary_Data_3-Unnamed_2; 41467_2022_31188_MOESM4_ESM.xlsx-Supplementary_Data_3-Unnamed_3; 41467_2022_31188_MOESM4_ESM.xlsx-Supplementary_Data_3-Unnamed_4
Caption: five clinical risk factors (0.588, sd = 0.007) (see Fig. 5 and Supplementary Data **15**)  Supplementary Data
Genes (9): ADAMTS5 CHRDL2 CRISPLD2 DUSP16 EFEMP1 KLF13 LDAH MAFF VCL
